Paper: PMC11106937
Source: Rummagene, which extracts columns of genes from supplementary tables. Genes are given as human symbols even where the study used another organism, and not in the table's order.

Column: 12711_2024_910_MOESM10_ESM.xlsx-Adaptation-Genes
Genes (929): ABCA7 ABCC2 ABCC3 ABCC8 ABCD4 ABCG4 ABHD14B ABI3 ACADVL ACAT1 ACER3 ACSF2 ACTR1A ADGRF1 ADGRF5 ADIPOQ ADM ADORA2B ADRA1D AGTR1 AHSG AIPL1 AKAP12 AKR1D1 ALDH3A2 ALDH6A1 ALG9 ALKBH8 ALOX12 ALOX12B ALOX15 ALOXE3 AMELX AMER2 AMIGO3 AMOTL1 AMPD3 ANAPC1 ANAPC15 ANAPC4 ANKFY1 ANKRD2 ANKRD9 ANO3 ANO4 AP5S1 APBB1 APC2 APOA1 APOA4 APOA5 APOC3 ARAP1 ARCN1 ARFIP2 ARHGAP26 ARHGAP45 ARHGAP6 ARHGEF12 ARHGEF15 ARHGEF6 ARID3A ARIH2 ARL1 ARL3 ARRB1 ARRB2 ASB11 ASB9 ASGR2 ASPA ASTN2 ATG16L2 ATM ATP11C ATP1B2 ATP2A3 ATP5F1D ATP5MC1 ATP5MG ATRN AURKB AVP AVPI1 AZU1 B3GLCT B4GALNT2 B9D1 BACE1 BAP1 BAZ1A BBOF1 BCL2L11 BCL6 BCL6B BCL9L BICRAL BLK BLNK BLOC1S2 BMAL1 BMP2 BORA BORCS6 BORCS7 BRCA2 BRD9 BRMS1L BSG BSN BTRC BUB1 C1QTNF5 C2CD2L C2CD3 CACNA1G CACNA2D2 CADM1 CALCA CALCB CALCOCO2 CAMK4 CAMKK1 CAMKV CAPN5 CAVIN3 CBL CC2D2B CCDC170 CCDC51 CCKBR CCNJ CCR3 CCR5 CCRL2 CD3E CD68 CDC25A CDC25B CDC34 CDHR5 CDS2 CELSR3 CENATAC CEP164 CEP55 CEP57 CEP72 CFAP52 CHAD CHAF1B CHD3 CHRDL2 CHRNB1 CHRNE CHUK CISH CLCN4 CLDN14 CLDN25 CLDN7 CLPB CLRN1 CLUH CNGA4 CNN2 CNTROB COL1A1 COPS3 COX15 CP CPA3 CPLX1 CPN1 CRIPTO CRK CRLS1 CRTAM CRYAB CSPG5 CTBP1 CTC1 CTDNEP1 CTNS CTR9 CUEDC2 CUL5 CUX1 CXCL16 CXCR5 CYP17A1 CYP2C18 DAG1 DALRD3 DAZAP1 DCAF1 DCHS1 DDRGK1 DDX6 DENND2B DENND5A DERL2 DGAT2 DGKG DGKQ DHRS7B DHRS7C DHX33 DIAPH1 DIXDC1 DKK3 DLAT DLG4 DLX3 DNAH1 DNAH2 DNAH9 DNAJB11 DNAJB13 DNAJC2 DNHD1 DNTT DOC2B DOCK3 DOP1B DPAGT1 DPCD DPH1 DRD2 DUSP22 DUSP7 DVL2 E2F7 EFNA2 EFNB3 EIF4A2 EIF4G2 EIF5A ELANE ELOVL3 ELP5 ELP6 EMC6 EME1 EMSY ENO3 ENTPD5 ENTPD7 EPN2 ERLIN1 ESR1 EXPH5 EXT1 FAM168A FANCB FAR1 FBXL15 FBXO39 FBXW4 FCHSD1 FCHSD2 FDFT1 FDX1 FDXACB1 FERMT1 FFAR4 FGF1 FGF11 FGF13 FGF22 FGF8 FGF9 FGFR3 FGFRL1 FHIP1B FIBIN FLCN FLII FLT1 FOLR1 FOLR2 FOLR3 FRAT1 FRAT2 FRMPD4 FSTL3 FUT4 FXR2 FXYD2 FXYD6 GAK GAMT GATA4 GBF1 GFRA4 GGT6 GID4 GLP2R GLRA2 GLTPD2 GLYCTK GNAI2 GNAQ GNAT1 GNGT2 GNMT GNPDA1 GNS GOT1 GP1BA GPCPD1 GPM6B GPR171 GPR62 GPS2 GPX1 GPX4 GRAMD1B GRIK4 GRIN3B GRM2 GSX2 GUCY1A2 GUCY2D GYG1 HAO1 HBB HBEGF HCN2 HDAC3 HES7 HIC1 HLTF HMGB1 HOATZ HOXB13 HPS1 HPS3 HPS6 HRAS HRG HSPA8 HTR3A HTR3B HYAL1 HYAL2 HYOU1 IDH3B IDUA IFNG IFT46 IGF2BP1 IGF2BP2 IL18 IL22 IL26 ILK IMPDH2 INCA1 INPP5K INPPL1 INSC INSM2 IP6K1 IP6K2 IPO7 IQCF1 IRF4 IRF7 ITGA3 ITPA JAML JHY KAT7 KATNAL1 KAZALD1 KCNAB3 KCNC1 KCNE1 KCNE2 KCNE3 KCNIP2 KCNJ11 KCNJ12 KCNJ15 KCNJ6 KCTD11 KDM6B KIAA0753 KIF1C KIF9 KITLG KL KLF5 KLHL18 KMT2A KNG1 LAMTOR1 LATS2 LAYN LBX1 LDB1 LDLRAD4 LDOC1 LETM1 LGI1 LIN52 LLGL1 LRRC32 LRRC38 LRRC59 LRRN4 LTF LYVE1 LZTS2 LZTS3 MADCAM1 MAEA MALL MANF MAP2K3 MAP4 MAP6 MAPK7 MAPKAPK3 MAVS MBTD1 MCAM MCF2 MCM8 MED11 MED31 MEDAG MERTK METTL16 MFAP4 MICU2 MID1 MIDN MIEF2 MINK1 MIS12 MMS19 MORC3 MORN4 MOSPD2 MPDU1 MRM3 MSL3 MST1 MST1R MTLN MTMR2 MTMR6 MTUS2 MYBBP1A MYH1 MYH10 MYH13 MYH2 MYH8 MYL3 MYO15A MYO1C MYO7A MYOD1 MYOF MZT1 N4BP2L2 NAPEPLD NAV3 NCAM1 NCKIPSD NCOR1 NDEL1 NDFIP1 NDUFS7 NECTIN1 NEIL2 NEU3 NEURL4 NFKB2 NFKBIA NFYA NGFR NHERF4 NKD2 NKX2-1 NKX2-3 NLGN2 NLRP1 NLRP10 NLRP14 NLRX1 NME6 NNMT NOC3L NOLC1 NPHP1 NPRL2 NSD2 NSUN2 NT5M NTN1 NUDT4 NUMA1 NUP58 NUP88 NUP98 NXN OFD1 OPALIN OTOG OXT P2RX1 P2RX5 P2RY1 P2RY2 P2RY6 PAFAH1B1 PAFAH1B2 PALM PANK2 PAPPA PARP3 PARVA PAWR PAX2 PCDH1 PCDH12 PCDH9 PCNA PDE2A PDE3B PDE6C PDGFRA PDK2 PDLIM1 PDZD7 PELP1 PEMT PER1 PFAS PFDN1 PFKFB4 PFN1 PFN2 PGAM1 PGAP2 PGM2L1 PHB1 PHF23 PHLDB1 PHOSPHO1 PI4K2A PI4K2B PIBF1 PIGA PIGL PIK3AP1 PIK3C2A PIK3R5 PIK3R6 PIR PITPNA PITPNM3 PITX3 PKD2L1 PLA2G7 PLCE1 PLD2 PLEKHA7 PLEKHB1 PLPP2 PLPPR3 PLSCR3 PLXNB1 PMP22 PMPCB POC1A POLD3 POLL POLN POLRMT POU2AF1 POU2F3 PPP1R12A PPP1R9B PPP2R1B PPP2R3C PRKAR2A PROKR2 PRPS2 PRPSAP2 PRSS57 PRTN3 PSD PSMA1 PSMA6 PSMB6 PSMC2 PTBP1 PTH PTH1R PTPN23 PTPN9 PTPRA PTS PWWP3A QARS1 RAB39A RAB6A RAB9A RABEP1 RANGRF RAP1B RAP1GAP2 RASSF1 RASSF10 RASSF7 RBM15B RBMX RBP4 RCAN1 RCOR1 RCVRN RDX REEP6 RELL2 RELN REXO2 RFC3 RFC4 RFLNB RFX3 RHOA RHOG RIC3 RNASEK RNF112 RNF121 RNF123 RNF126 RNF13 RNF14 RNF141 RNF167 RNF169 RNF214 RNF227 RNF24 RNF26 RNMT RPA1 RPAIN RPH3AL RPL26 RPS13 RPS15 RPS3 RRAS2 RRM1 RRP8 RTN4RL1 RTP1 RTP2 RTP3 RTP4 RUNX1 RXFP2 SACK1G SACS SAMD14 SAXO6 SBF2 SBNO2 SC5D SCARF1 SCD SCN2B SCN3B SCN4B SCT SCUBE2 SDHD SEC31B SELENOT SEMA3B SEMA3F SEMA3G SEMA4G SENP2 SERGEF SERP1 SERPINB1 SERPINF1 SERPINF2 SERPINH1 SESN3 SETD2 SETD4 SFRP5 SGCA SGCG SGSM2 SH2B2 SH3BP5L SHC2 SHISA5 SHISA6 SHLD1 SHMT1 SHPK SIAH2 SIDT2 SIGLEC1 SIK2 SIK3 SIN3A SKA3 SLC12A7 SLC13A5 SLC25A11 SLC25A28 SLC26A1 SLC26A5 SLC26A6 SLC2A4 SLC35G1 SLC37A4 SLC38A3 SLC43A2 SLC44A5 SLC46A3 SLC47A1 SLC47A2 SLC4A11 SLC4A9 SLC5A10 SLC5A3 SLC5A8 SLC7A1 SLCO2B1 SLF2 SLIT1 SLITRK2 SLITRK4 SLN SMARCC1 SMCR8 SMG6 SMPD1 SMTNL2 SNF8 SNRPB SNX6 SOCS2 SOD3 SORBS1 SORL1 SOX15 SOX3 SOX6 SPAG9 SPATA20 SPATA22 SPEF1 SPEM1 SPNS2 SPON2 SPRY4 SPTSSA SRD5A1 SREBF1 SRP54 SRR SST STARD10 STARD13 STIM1 STK11 STX8 SUFU SWAP70 SYT1 SYT9 TAC4 TACC3 TAF10 TAF7 TAX1BP3 TBC1D12 TBCCD1 TBK1 TCTA TCTN3 TEAD1 TEKT1 TEKT3 TEX12 TEX264 THY1 TIMM8B TLCD2 TLL2 TLR7 TLR8 TLR9 TM4SF4 TM4SF5 TMC2 TMEM102 TMEM107 TMEM11 TMEM129 TMEM175 TMEM230 TMEM25 TMEM259 TMEM41B TMEM88 TMEM95 TMEM9B TMPRSS4 TMPRSS5 TMSB4X TNFRSF19 TNNC1 TOB1 TOM1L2 TOP3A TP53 TP63 TPBGL TPGS1 TPH1 TPH2 TPP1 TRAPPC1 TRAPPC2 TRAPPC4 TREH TREM1 TREM2 TRHDE TRIM16 TRIM21 TRIM29 TRIM3 TRIM32 TRIM34 TRIM6 TRIM68 TRIM8 TRIP13 TRMT6 TRPV1 TRPV2 TRPV3 TSKU TTC12 TTC19 TTC36 TTLL6 TUB TUSC2 TWF2 TWNK TYW3 UBA7 UBASH3B UBB UBE2G1 UBE2N UBE2Z UBE4A UBOX5 UBQLN3 UBQLNL UCN2 UCP2 UCP3 ULK2 USH1C USP19 USP2 USP22 USP28 USP4 USP43 USP47 UVRAG UVSSA VAMP2 VCAN VEGFD VPS11 VPS16 VPS53 WBP1L WDR18 WDR36 WDR6 WDR81 WEE1 WFIKKN2 WIF1 WNT11 WNT8B WRAP53 WRNIP1 WWC3 WWTR1 XPO4 YBX2 YWHAE ZBTB16 ZCCHC4 ZDHHC20 ZFYVE27 ZFYVE28 ZIC1 ZIC3 ZMYND10 ZNF287 ZNF692 ZPR1 ZSWIM7 ZW10

Column: 12711_2024_910_MOESM13_ESM.xlsx-GO_QTL_hub_genes-Unnamed_2
Genes (160): ABCC8 ABHD6 ACACB ACE2 ADIPOQ ADM ADORA2B ALOX15 APOA1 APOA4 APOA5 ARL6IP5 ARRB1 ARRB2 ATM ATOH1 ATP6AP2 ATP7A AURKA AURKB BCL2L1 BIN1 BMAL1 BMP2 BMP7 BMPR1B BRCA2 CACNA1C CALCA CASK CBL CCL19 CCL21 CNR1 COL1A1 CRLS1 CRYAB CUL5 DAPK1 DDX3X DERL2 DHRS7B DIXDC1 DLG4 DMD DNAJA1 DRD2 DVL2 EDN3 EGFR ELK1 FBP1 FERMT1 FFAR4 FGFR3 FLCN FMR1 FSIP2 GATA1 GHSR GNL3L GPS2 GRID2 HCK HDAC6 HDAC8 HNF1A HSPA8 IFT88 IL18 IL1RAPL1 INPP5K INPPL1 ITGA3 KAT7 KCNJ11 KL LAMTOR1 LLGL1 MAP2K3 MLH1 MPHOSPH8 MTMR2 MUTYH MYO1C NCOR1 NDEL1 NF1 NGFR NLGN3 NOS1 NSUN2 NTRK2 NTSR1 NUMA1 OGT P2RX7 P2RY4 P2RY6 PAFAH1B1 PCNA PDLIM5 PER1 PFN1 PIK3C2A PKD2 PPP1R9B PTH PTK2B PTPN11 RANGRF RAP1GDS1 RB1 RDX RHOA RHOG RNF112 RPS3 SCN11A SCN4B SIK3 SLC2A4 SLC7A5 SLIT2 SMPD1 SNCA SOCS2 SORBS1 SORL1 SPAG9 SPO11 SREBF1 SUV39H1 SYCP2 TAC4 TASOR THY1 TP53 TREM2 TRIM21 TRIM32 TRIM6 TRIM68 TRPV1 TRPV2 TSKU TTC36 UBB UBQLN2 UCP2 UNC5C USP47 USP9X UVRAG VAMP2 VIL1 WNT11 WNT5A ZBTB16 ZPR1
